Paper: PMC12178055
Gene lists read by software from the paper's tables and supplementary files (Rummagene). Names were converted to human gene symbols, whatever the organism studied; row order is not kept.

Column: 40246_2025_774_MOESM4_ESM.xlsx-Sheet1-GeneName
Genes (944): HEG1, NMD3, CYB561, SRPRB, BRD1, XRN1, TEX15, LOC102724197, LARP6, AHNAK2, C17orf78, RABGGTA, PPP1R16B, OGFOD1, INO80, PDS5B, SLC35H1, KIAA1671, DTX2, TMC8, CACNA1B, SLC27A1, FLG, SSH2, XPO5, HAPSTR1, PIEZO2, CCDC90B, ZSWIM5, CLCN6, RYR2, RPL18, CCDC120, PROM2, CYP1B1, CCDC177, CHEK1, SDK2, ANGPTL1, SH3BP1, GCAT, SLC27A3, KIR2DL1, VCX3A, STRC, TARS1, CA5A, SART1, A2M, PPM1L, ANKLE1, PDE4A, TBC1D26, REXO5, MYORG, UMODL1, ANKRD36C, CEP15, LRRC74A, NRM, ADGRE2, FAT3, KRR1, GGT1, KCNQ3, PLEKHG1, MUC4, SNTB1, RAB2A, HPN, CAPN12, GK2, TCF12, NDUFA5, DNAH5, NLRX1, NEU3, RPGRIP1L, VCX3B, SPAG1, TNIK, ZBTB43, ITIH5, TOR1AIP1, IGFN1, MYO16, ZNF101, EYS, KIR2DL4, TSPOAP1, ZNF687, LAMTOR1, CUL2, CDHR2, RASAL1, BICDL1, CASZ1, AGBL5, KIR2DS4, ADNP2, UGT2B7, CAMK1, FAM216B, LRRC32, KANK2, GPBP1, EIF4G1, BAGE, ALDH1B1, EFNB1, BCL7B, MRGPRD, NKX2-5, GATB, BLTP3B, UHRF1, RBBP6, ARFGEF1, COL6A2, DOCK6, HECTD1, SYNE2, KRT83, DIP2B, HERC2, C5orf47, TOP6BL, PCNP, DNAJC11, GSS, ARHGEF37, TEKTIP1, DBP, TOP3A, MYH10, TRPM2, CAD, DIAPH1, ZBTB37, SCYL2, SLC35E2B, COL26A1, UHRF2, ALOX12B, LYPLAL1, CADPS, FOXJ2, LLGL1, PAPOLG, GIGYF2, CLSTN2, KNCN, HDX, TEP1, ANKRD35, LYAR, ACSL6, SNX25, PROSER1, CIMAP1A, RPTOR, NBAS, CTRB2, MED16, PMEPA1, PRR36, ABCG2, ZNF770, NUP58, SCAF8, IFNL2, C16orf96, PANK3, PAPPA2, PLEKHA3, DNAJB11, GARNL3, POLE, TAGAP, OTOGL, PTCD3, DLEC1, MSH2, GBP5, ATN1, ZDHHC11, SMYD1, CCNDBP1, EIF4E, DGKQ, TMPRSS6, IFITM10, JAG1, EIF4G2, IL13RA1, XIRP2, ZC2HC1C, HDAC7, ATP6V1C2, ANKRD13D, CHMP7, UNK, TMEM132E, SCN9A, NCMAP, HMCN2, FRYL, SERPINB6, NAA38, MCTP2, ZC3HAV1, NUP160, RAB3GAP2, ZNF416, ZNG1B, SLC13A5, F12, EPAS1, HPCAL4, OPRM1, EHF, MGA, FAT1, CPLANE1, PITRM1, ACSF3, PCDHB11, KIR3DL3, NPR1, R3HDM2, TGM3, ACAT2, USP44, BAZ1B, PLEK, TMEM196, AKTIP, RBM45, TTLL2, ATPAF2, PPP2R2A, ASIC5, CC2D2B, SV2C, MLXIP, PITPNM3, NOB1, UVSSA, RYK, CC2D1B, NAALAD2, EIF3A, OLIG2, TSSK1B, DNAJC16, THBS2, KRTAP9-2, ABHD3, PCNX2, NQO2, ADD1, GPT2, MKNK2, SPATA31A1, OGT, CAND2, TEKT5, CD6, SLITRK5, NUP214, ANAPC1, PEX6, DLL1, TFAP2E, TMEM273, RP1L1, MRPS12, ZNG1A, FAM135A, PIWIL1, FAM53A, DPEP3, ELMO1, SCG5, TTC28, TM4SF18, PPWD1, DOK3, MYOM2, OLFML2A, SELENOF, ALDH4A1, ZNF141, ADAP1, APLP2, ZC2HC1B, ACOX3, HDAC5, NOLC1, GSAP, ZYG11A, HAGH, TRPA1, LIFR, IGHMBP2, VCF2, DNAH14, SH3PXD2B, ACADS, SGK1, CTDSP2, NKX2-1, TDRD5, ATP2A3, FER1L6, RBM6, MAOB, CNTNAP3B, XPO6, BEGAIN, GTPBP6, SYT12, TNIP3, TNKS, GNPTAB, SLC25A17, RRP9, CDC27, MAGEA4, DOP1B, RBAK, ARHGAP21, PRKCD, CASKIN1, LMO1, RRAS, SFT2D1, OR6J1, SDK1, BPTF, TLL1, OBI1, TM9SF3, PCSK9, CFAP47, SPATA31C1, ZNF530, BTBD7, HLA-C, WASF3, DNAJC5G, CNTD1, ADGRB2, ALS2CL, NUP155, CACNA1D, TNRC6A, NPHP1, KRT10, LPA, ATP2B4, NBPF1, CNTNAP3, INCENP, STAG2, KSR1, ANKRD36B, NOTUM, CRYBA4, SPRTN, FRG1, RND3, ALLC, GPKOW, SKOR2, DNAH2, MTA1, SHB, SYTL2, PLCB1, FBH1, SACS, PDE6B, PPEF1, ISG20L2, IWS1, AR, PPRC1, CD200R1, GPHA2, TTYH1, ACTR3, ZNF780B, PKP4, PRKD1, PUS1, FSIP1, SRP54, MRPL9, FUBP1, SLC28A3, FGFR4, FLYWCH1, ZNF277, POTED, ZNF343, GUK1, LMAN1, HMBOX1, PTK2, TCAIM, TYW1B, ATG16L2, HPR, DUS3L, AIPL1, LCE1D, DHX36, NARF, DERL3, KMT5A, KIF13A, WDR41, OR6K3, ANAPC7, C4orf17, CCDC40, ERVV-2, IGSF3, SLC5A8, EYA4, IBTK, KRTAP9-4, UBN1, GLUL, CNOT3, CD33, SMC4, GBGT1, NEMF, CAPG, RAC1, KNL1, NEB, RBL2, DYNC2H1, KNTC1, POLR1A, C14orf93, EIF2B2, MED12, CLEC14A, ABCG1, ACCSL, NLRP12, NRG2, BAG3, RRM1, KRTAP13-1, CACNA1A, ARHGAP23, ASPSCR1, DOK1, TMCO4, OR11H12, PADI1, TASOR, STRAP, OLIG3, TBC1D8B, LAX1, MFSD2B, MAP4K5, MYO10, TNFRSF10D, MPDZ, RECQL5, CAPN13, NUGGC, TENM1, NHLRC2, SLC48A1, OR4M1, SEMA4C, EVL, GPRIN3, UIMC1, PRDM12, CYP51A1, ANKMY1, FH, IKBKG, RLF, PRDM5, PDIA6, SRP14, PRM1, ODAD3, AOAH, SPATA31A3, HELZ2, RBMXL3, C1S, ZSCAN31, IL17RD, MCM5, DYNC2I1, FAHD1, CDAN1, PER2, SREBF1, LRRC43, CERT1, GBF1, AIRE, C9orf50, WNK4, FADS6, RETSAT, TUBGCP2, HMGCS2, PKHD1L1, ADRA2B, SNX19, TGM2, UGGT1, NINL, TTN, TGS1, MYH6, RSU1, SERPINE2, DPY19L4, RGL3, STAB1, TMPRSS3, NIF3L1, ITIH3, ATM, TAP1, UBL7, NPAS2, SPIRE1, ITGA8, GEMIN5, RBMXL1, UNC13C, ZNF737, ZNF493, INF2, COL5A2, MAGEC1, RIMKLB, FES, CD5L, MED25, OR11L1, ZNF185, CIMAP2, GNL3, CHL1, CACNA1G, BPIFB6, CACNA1I, HNRNPA2B1, ICAM2, PLEKHH2, RAD54B, C17orf67, TTC24, SCML4, NUCLEOLIN, RICTOR, CDC16, HDAC3, ROBO2, ATG9B, GABRP, ZNF561, COL11A2, LIN7A, COL17A1, FAAH2, TM9SF1, SPATA3, CARMIL3, DDX11, CEP126, BICC1, HDAC8, CSRNP2, TACC2, DMRTB1, CHD7, PPFIA3, SCNN1D, SLC20A2, FOXRED2, ELAPOR1, ARHGEF15, COL4A4, PTK2B, PCLO, OR6V1, ATP2C1, SIRAL2, KMT2C, MYOF, NOC4L, SIGLEC10, BCHE, MSX2, SH3RF1, LBR, FAM20C, AHNAK, CD96, PUS7L, PDPR, MTCH2, ADAMTSL3, TFR2, FRMPD2, PCSK5, KCNN3, PPP6R1, ACTN3, ADAMTS2, PDE1A, PRH2, MYH15, ZP1, LNP1, PPFIA2, LCP2, PLAUR, C8B, DZIP1L, DUSP9, NTRK1, MYH11, CNOT1, PRUNE2, IFT140, TYMP, DAXX, TTC39A, MINAR2, OR1S2, TRIOBP, ZFPL1, SGCG, CCDC117, MED27, FCSK, PARP10, TMPRSS9, RREB1, GAD1, TRIM24, FRG2C, WDR43, DOCK8, PSTK, ELAPOR2, GABRA2, KLHL1, AASS, FARP1, MUC22, SIGLEC1, EPCAM, SLC37A2, SPIDR, OR10W1, FANCD2OS, SZT2, SMAD3, MUC19, ERBB3, CCDC74A, PRSS3, MYDGF, GMEB1, LRRK2, C8orf33, DNAAF1, IL3RA, USP42, MRTFB, SYNE1, SLC7A13, COL18A1, NOMO1, SIGLECL1, COX15, MYBL2, ITGA3, OR4C45, VPS13D, ZFR2, SLC35F5, ZNF619, CARD19, B3GNT4, ESYT1, NKAIN2, BEND5, FBXL6, HPS3, CLCNKB, PCOLCE2, CEP170, CTBP2, CEACAM16, GUCY2C, ZKSCAN7, FNBP1, TNK2, TLN2, SPIN1, ENTREP3, RPGRIP1, KCP, RRP1B, DGKB, BBX, TUBA3D, TRIP12, CCIN, PRDM9, SAP130, ESR2, ZNF550, OTOG, HRC, MYH14, TMEM259, BEND2, PDIA3, DYNLT1, PRSS1, OSR2, ADGRL2, ITGAV, OTUD3, COL6A3, MAP4K2, HMGN1, PLEKHS1, HLA-DQA2, ZNF565, STRN4, TARBP1, OR2M5, KYAT1, ACE, DMRTA2, EED, RASIP1, ATP9A, VWA8, USP20, CDK3, MMUT, SRSF10, TNS1, RABGAP1L, DHTKD1, ZNF717, LDHA, ATXN1, SARS2, KRT222, KCNMA1, MITF, COL21A1, TECTA, NBPF11, FOXP4, ARHGAP25, UBA1, COL4A3, NREP, PIK3C2G, MARCO, TAF1A, PLK2, NTPCR, ANKRD17, GABRB2, HUWE1, RTL1, NMU, SEZ6L2, WDR59, PRIM2, CDH23, BCAN, ZNF681, NCDN, ARID3C, LRRC15, CNTNAP2, CCDC83, NBPF9, SACM1L, ZNF626, LAMB1, SH2B3, LGR4, CHERP, SLC6A3, ALDH16A1, OR8A1, ZDHHC21, MACF1, E2F4, MUC16, LRRC37A, ZNF469, ASTN2, SLC10A5, SPECC1L, B4GALNT4, SLC22A14, CHD2, CSPG4, PTPRS, USP6, MYO7B, PNLDC1, KBTBD13, OR52N4, ATXN2, PMFBP1, GOLGA6L2, PTX4, OFD1, PLD2, RPS6KA1, HYDIN, EPHA6, MARF1, TSGA10, FAH, PARP9, MADCAM1, RANBP2, LOXHD1, TNRC6C, PUS7, SRSF3, LMNTD2, FAHD2A, SSBP4, CHMP5, INAVA, SNX32, KCNJ11, RABGGTB, NAAA, CAMK2A, HDAC10, CFHR5, ANP32E, CD300LF, PSG9, KIT, FBN1, NPIPB5, HSPG2, ABCC9, TMEM25, ZNF638, TIMP4, CCDC14, USP13, ZEB2, PPL, MKX, LATS2, VPS13B, VCX, TERF1, LDB3, COPS7B, DHX58, UPF3B, ZKSCAN8, SLC2A12, MUC3A, SMPD1, NCOR2, DAW1, LMAN2L, SPON1, ACADSB, PIEZO1, TSPO, CCDC88C, ATF6, ALKAL2, AMOTL2, TNS3, HEATR1, ABLIM3, ATRIP, DNAH10, MERTK, SORD, CAPN1, TENT4A, SIRPB2, VWF, ERCC6L2, ARHGEF2, FZD8, SIPA1L2, TSHR, MTUS1, PAN3, PACS2, MAP7, SLC30A10, CKAP2L, MYO1F, DMBT1, RHPN2, RELN, SLC6A7, METTL2B, SLC24A5, CCDC17, ALG12, MUC6, RAB23, EIF4A1, BRAF, PTPRZ1, PKD1L1, TAOK2, ERICH6, SLU7
